Paper: PMC12607150
Source: Rummagene, which extracts columns of genes from supplementary tables. Genes are given as human symbols even where the study used another organism, and not in the table's order.

Column: 12920_2025_Article_2247.nxml-Table_1-Gene; 12920_2025_Article_2247.nxml-Table_2-gene
Genes (7): MARCHF6 RAI1 RAPGEF2 SAMD12 STARD7 TNRC6A YEATS2
